Paper: PMC9151447 (part 1 of 2)
Gene lists read by software from the paper's tables and supplementary files (Rummagene). Names were converted to human gene symbols, whatever the organism studied; row order is not kept.

Column: mmc4.xlsx-Hyper_in_AFR-gene
Caption: Table A4
Genes (1554): AARSD1, ABCA10, ABCC3, ABCC4, ABCE1, ABHD14B, ABHD16A, ABHD5, ABRAXAS1, ACADM, ACAP2, ACBD5, ACD, ACE, ACER3, ACKR1, ACO1, ACP6, ACSL3, ACSS1, ACSS2, ACTG1, ACTL6A, ADAM15, ADAM22, ADAMTS6, ADCK2, ADGRL2, ADISSP, ADORA2B, AEBP2, AFG1L, AGAP3, AGFG2, AHCYL2, AHDC1, AHR, AHRR, AIG1, AIPL1, AJUBA, AKAP10, AKAP12, AKIRIN1, ALDH3A2, ALDH4A1, ALDH5A1, ALG14, ALG2, ALOX15B, ALOX5, ALPK1, AMIGO2, AMN1, AMPD2, ANAPC10, ANGEL2, ANKRD13A, ANKRD42, ANKRD46, ANKRD50, ANKS1B, ANXA5, AP1B1, AP2A1, AP4E1, AP4S1, AP5M1, APAF1, APEH, APOLD1, APPL1, ARF1, ARFGAP2, ARFRP1, ARGLU1, ARHGAP22, ARHGAP31, ARHGEF12, ARID5A, ARL15, ARL5A, ARMC10, ARRDC2, ARTN, ARVCF, ASNSD1, ATAD1, ATF1, ATF6, ATG4C, ATIC, ATN1, ATOSA, ATOX1, ATP10D, ATP13A3, ATP2A2, ATP5F1E, ATP5PD, ATP5PF, ATP6V0D1, ATP6V0E1, ATP9B, AXIN1, AZIN1, B3GNT3, B9D1, BACE1, BAG6, BAIAP2L1, BAZ1A, BAZ2B, BBIP1, BBS12, BBS7, BCAP29, BCDIN3D, BCHE, BCL11B, BCL2, BCL2L1, BCL7C, BCL9, BCLAF1, BCO2, BDH1, BDKRB2, BEGAIN, BEND3, BET1, BIRC5, BKGD, BLK, BMAL1, BMPR1A, BMPR1B, BORCS8-MEF2B, BPIFA1, BPNT2, BRD2, BRME1, BRSK2, BTAF1, C11orf68, C12orf43, C12orf57, C15orf61, C18orf54, C19orf25, C19orf47, C1D, C1GALT1, C1QBP, C1orf21, C2CD3, C2orf42, C2orf76, C3orf38, C3orf52, C3orf62, C3orf70, C4orf33, C5orf24, C5orf34, C6orf136, CA13, CABIN1, CACNA1C, CAMK2D, CAMTA1, CAND1, CAPN1, CAPN2, CAPS2, CAPZB, CAST, CASZ1, CATSPERD, CBFB, CBLC, CBLL1, CBLN3, CBY3, CCAR2, CCDC102B, CCDC134, CCDC146, CCDC149, CCDC150, CCDC152, CCDC169, CCDC51, CCDC59, CCDC61, CCDC7, CCDC92, CCDC93, CCNA2, CCND1, CCNJ, CCNT1, CCS, CD164, CD46, CD47, CD58, CDC42BPA, CDC42SE1, CDC42SE2, CDC7, CDC73, CDCA7, CDH18, CDH3, CDH9, CDK17, CDK4, CDK5, CDK6, CDKN2C, CDON, CDR2L, CEBPB, CEBPZ, CENPC, CENPE, CENPK, CEP120, CEP250, CEP350, CEP44, CEP63, CEP85, CERT1, CETN3, CFAP36, CFL2, CGGBP1, CHCHD2, CHCHD4, CHD9, CHDH, CHMP2B, CHRNA7, CHST13, CHUK, CIAO2A, CILK1, CIP2A, CIRSR, CISD1, CISH, CLCN3, CLDN23, CLDND1, CLEC2B, CLMN, CLN3, CLN5, CLN6, CLOCK, CMC1, CMIP, CMPK2, CMTM8, CNKSR3, CNOT10, CNOT2, CNOT4, CNOT6, COG1, COG6, COG7, COIL, COMTD1, COPRS, COQ10A, COQ10B, COQ8A, COX18, COX7C, CPAP, CPEB3, CPEB4, CPNE9, CRAMP1, CRCP, CREB3L3, CREBBP, CRELD1, CRY2, CRYGS, CSDE1, CSMD3, CSNK1A1, CSNK1D, CSNK1G3, CSTF2T, CTBS, CTC1, CTNNB1, CTSV, CTXN1, CUX1, CWC27, CWF19L2, CXCL16, CYB5R5, CYC1, CYP2R1, CYP39A1, CYP46A1, CYP4V2, CYTH3, DACH1, DBT, DCAF13, DCAF17, DCP1A, DDAH2, DDO, DDRGK1, DDX21, DDX24, DDX55, DDX60, DDX60L, DEF6, DEFB135, DENND1B, DENND2B, DENND3, DEPDC5, DESI1, DFFB, DGCR6, DGKD, DGKG, DHRS12, DHRS4, DHRS7, DHX29, DHX30, DHX36, DHX58, DHX9, DICER1, DIPK2A, DIS3, DLG4, DLGAP1, DMGDH, DMPK, DMWD, DNAI7, DNAJC10, DNAJC11, DNAJC21, DNAJC24, DNAJC3, DNAJC7, DNMT3A, DNMT3B, DNTTIP2, DOCK1, DOP1A, DPH5, DPH6, DTNBP1, DUSP14, DUSP22, DUSP29, DVL3, DYNC1I1, DYNC2I1, DYNC2LI1, DYNLL1, DZIP3, EBAG9, ECH1, ECHDC3, ECI1, EDAR, EDC3, EDRF1, EEF1D, EFCAB5, EFCC1, EFHD2, EFNA1, EFNB2, EIF1, EIF2S1, EIF3A, EIF4A3, EIF4EBP2, EIF4G1, ELF1, ELF2, ELMOD1, ELOA, ELOVL6, ELP4, EMC10, EME1, EML3, ENGASE, ENTPD2, ENTPD4, ENY2, EOGT, EPS8, ERCC1, ERCC2, ERCC3, ERCC8, ERGIC2, ERI1, ERI3, ERO1A, ESD, ESRRG, ETV3, ETV4, ETV5, ETV7, EXD3, EXOC1, EXOC4, EXOC7, EXOC8, EXOSC5, EZR, F2RL1, FAM120AOS, FAM149B1, FAM168A, FAM174B, FAM227B, FAM53B, FAM81A, FAM81B, FAM91A1, FANCA, FANCD2OS, FANCL, FAR1, FARSA, FAS, FASTKD1, FAXC, FBRSL1, FBXL12, FBXL4, FBXL8, FBXO31, FBXO33, FBXO7, FBXW11, FBXW9, FGD6, FGGY, FHIP2A, FIP1L1, FKBP10, FKBP3, FKBP7, FLCN, FLNB, FLRT3, FLYWCH2, FNBP1L, FNDC3B, FOSL2, FOXC1, FOXN3, FOXO1, FRAS1, FRS2, FRYL, FSIP1, FST, FUBP1, FUCA1, FXYD3, FXYD7, FZD1, FZD4, FZR1, G2E3, G3BP1, GABPB1, GABRA2, GALK2, GALNT11, GALNT7, GAPDH, GAR1, GART, GATAD2A, GBP3, GCA, GDAP2, GEN1, GFI1, GFOD1, GGH, GJA3, GLB1, GLT1D1, GLUD1, GLYR1, GMDS, GNB1, GNG13, GNG5, GNG7, GNL3, GOLPH3L, GOLT1B, GOPC, GORAB, GORASP2, GP5, GPAM, GPBP1, GPR108, GPR137C, GPRIN1, GPS2, GPSM2, GRB10, GRK3, GSK3B, GSTM4, GTF2H4, GTPBP10, GUK1, GXYLT1, GYS1, H1-10, H2AC15, H2AC6, H2BC15, H2BC3, H3-3B, H4C2, HACD2, HACE1, HAS2, HAUS4, HAUS6, HAVCR1, HBP1, HCFC1R1, HCK, HDAC2, HEATR5B, HEBP2, HECTD1, HERC3, HES1, HEXIM2, HIF1A, HILPDA, HINT1, HINT3, HIRA, HIVEP1, HLA-E, HMGA2, HMGB1, HMGXB4, HNRNPA2B1, HNRNPF, HNRNPK, HNRNPR, HOMER1, HOXA4, HOXB2, HOXC4, HP1BP3, HPCAL1, HPF1, HPS1, HRC, HS1BP3, HSD17B4, HSD17B8, HSDL2, HSPA2, HSPBAP1, HSPBP1, HUNK, HYI, ICA1L, ICMT, IDH1, IDH2, IFI27L2, IFITM5, IFNAR1, IFT81, IGSF8, IL10RB, IL17RA, IL17RD, IL21R, IL4I1, IL7, ILK, IMPDH2, ING2, INO80E, INPP4B, INTS12, INTS2, INTS6, IPO8, IQCB1, IQCE, IQUB, IRF2BP2, IRF3, ISCU, ISY1, ITGB1, ITPR2, JADE1, JAGN1, JMJD1C, JMY, JOSD1, KANSL1L, KBTBD3, KCNH2, KCNJ11, KCNJ15, KCNN1, KCNQ1, KCP, KCTD3, KCTD7, KCTD9, KDM3A, KDM5B, KHDC4, KIAA0586, KIF13B, KIF20B, KIF2A, KIZ, KLC2, KLF14, KLHL21, KLHL23, KLHL25, KLHL31, KLK15, KMO, KRR1, L3MBTL2, LAMP3, LAMTOR2, LARP4, LARP7, LARS2, LCA5, LCE1C, LCMT1, LCOR, LDAF1, LDLRAP1, LEPR, LEPROTL1, LETM1, LFNG, LGR4, LHX4, LIAT1, LIMD1, LIME1, LIN7C, LMO4, LNX2, LOXL1, LPCAT2, LRATD2, LRR1, LRRC26, LRRC28, LRRC34, LRRC61, LRRC8B, LRRCC1, LRRFIP1, LRRFIP2, LRRN1, LSM5, LTAP1, LUC7L2, LUM, LYSMD4, LZTS2, M6PR, MACO1, MAGI3, MAGOHB, MAML2, MAMSTR, MAP10, MAP2K7, MAP3K4, MAP4, MAP4K1, MAPDA, MAPK1IP1L, MAPK8IP1, MAPKAPK2, MARCHF6, MATCAP1, MATR3, MAU2, MBIP, MBP, MBTD1, MCF2L, MCF2L2, MCL1, MCOLN3, MCTP2, ME2, MEA1, MECOM, MED13, MED13L, MED9, MEF2A, MEF2D, MEGF6, MEPCE, MESD, METTL14, METTL16, METTL26, METTL4, MEX3C, MFAP1, MFN1, MGAT4C, MIB2, MICAL1, MIIP, MINDY2, MINK1, MINPP1, MIOS, MISO1, MKRN2, MLF2, MLKL, MLLT1, MLLT10, MMAA, MMRN1, MNX1, MOB3C, MOB4, MOCS3, MPV17L, MPV17L2, MREG, MRGBP, MRPL1, MRPL20, MRPL28, MRPL46, MRPS18A, MRPS18C, MRPS26, MRPS28, MRPS34, MSH2, MSH6, MSMO1, MSX1, MT1G, MT1M, MT2A, MTBP, MTFP1, MTFR2, MTHFD1L, MTHFD2L, MTMR14, MTMR3, MTRF1L, MTSS2, MUS81, MX1, MXD3, MXRA8, MYBL1, MYCBPAP, MYL12A, MYLK, MYO15A, MYO1D, NAA25, NAA30, NAA38, NAB1, NAB2, NABP1, NABP2, NAE1, NAF1, NAGK, NARF, NAV1, NAXE, NBN, NBPF1, NCAPG, NCAPG2, NCAPH, NCMAP, NDFIP2, NDRG2, NDUFA3, NDUFAB1, NDUFAF4, NDUFB1, NDUFS3, NDUFV3, NEDD1, NEK1, NELFA, NELFB, NEMF, NEO1, NET1, NF1, NFATC2, NFATC3, NFE2L3, NFIA, NFXL1, NFYB, NFYC, NGDN, NGLY1, NHERF1, NHLRC2, NIPA2, NIPBL, NLGN1, NLRC5, NMNAT1, NMT2, NOAZFP, NOM1, NPAS3, NPB, NPC2, NPNT, NPRL2, NPTX2, NPTXR, NQO2, NR2C2AP, NR3C2, NR4A1, NR4A2, NRARP, NRBF2, NRG4, NRIP1, NSD2, NSUN2, NT5C1B, NT5DC1, NT5M, NTS, NUBP1, NUDT13, NUDT7, NUDT9, NUP37, NUP42, NUP54, NUP62, NXPH4, OAF, OCA2, OCIAD1, ODAD3, ODF2L, ODR4, OR2AK2, OR4K2, OR5L2, OR8H1, ORC4, ORC5, OSBPL10, OSBPL5, OSTC, OTUD6B, OTUD7B, OXR1, OXSR1, P4HA1, PABPC4, PACRGL, PACS2, PACSIN3, PAF1, PAFAH1B3, PAG1, PAN3, PAOX, PARPBP, PASK, PAXBP1, PBX4, PCGF6, PCMTD1, PCNP, PDCD2, PDCD4, PDE4A, PDE4D, PDE5A, PDE7A, PDGFRL, PDHX, PDK2, PDLIM1, PDLIM4, PDLIM5, PDS5A, PEDS1, PELP1, PEX5, PFN2, PGAM1, PGRMC2, PHAF1, PHF10, PHF13, PHF21A, PHKB, PHLDA2, PI4K2B, PIAS4, PICALM, PIERCE1, PIGL, PIGN, PIK3C3, PIK3CA, PIK3R2, PIMREG, PINK1, PIP4P2, PITRM1, PKN1, PKN2, PLA2G1B, PLAGL1, PLCD1, PLCD3, PLCE1, PLD6, PLEC, PLEKHA1, PLEKHA8, PLEKHJ1, PLEKHN1, PLK4, PLOD2, PLOD3, PLRG1, PNPLA7, PNPLA8, POGLUT3, POLB, POLDIP2, POLE2, POLR1H, POLR3E, POP1, POU1F1, POU2AF3, POU2F1, PPFIA1, PPHLN1, PPIB, PPP1R12A, PPP1R13L, PPP1R3E, PPP1R9A, PPP2CA, PPP2R1B, PPP2R5A, PPP2R5C, PPP3CA, PPP3CC, PPP4R3B, PPTC7, PRELID3B, PREP, PRH1, PRIMPOL, PRKACA, PRKAG3, PRKAR1A, PRKCD, PRKG1, PRMT2IP, PRPF38B, PRPF39, PRR14, PRR14L, PRR3, PRSS21, PRSS23, PRSS41, PRTFDC1, PRTN3, PSD3, PSMA5, PSMB1, PSMB4, PSMB6, PSMB8, PSMB9, PSMC3, PSMD8, PSME3, PSMG1, PSORS1C1, PTBP2, PTK2, PTP4A1, PTPMT1, PTPN12, PTPN4, PTPN9, PTS, PURG, PYCR2, PYM1, QRICH2, RAB17, RAB1B, RAB27A, RAB28, RAB36, RAB7A, RABGEF1, RAD23A, RAD51AP1, RAD51AP2, RAD54B, RALGAPA1, RAP1A, RASD2, RASGEF1B, RASL11A, RASSF5, RASSF6, RBBP8, RBM12B, RBM17, RBM38, RBM45, RCBTB1, RCBTB2, RCHY1, RCOR2, REEP3, REEP6, REL, RELL2, RER1, RFC4, RGL2, RHO, RHOU, RHPN2, RIBC2, RICTOR, RIF1, RING1, RIPK4, RITA1, RLIG1, RMND1, RNASEH2B, RNF111, RNF126, RNF139, RNF141, RNF166, RNF168, RNF169, RNF214, RNPC3, ROCK1, RPA3, RPAIN, RPIA, RPL11, RPL18, RPL22L1, RPL34, RPN1, RPP25, RPS27L, RPS6KL1, RRM2, RSBN1L, RSL24D1, RSPH1, RSU1, RTL6, RTN4, RTRAF, RUFY1, RUNX1, RUNX2, RUSC2, RWDD2A, S100A11, S100A13, SACK1H, SACM1L, SAMD13, SAMD5, SANBR, SAP30, SASH1, SATB2, SBF1, SCLY, SCN8A, SCYL2, SDC1, SDR39U1, SDR42E1, SEC23A, SEC24C, SEC31A, SEH1L, SEL1L, SELENOF, SELENOI, SELENOK, SEMA3A, SEMA4B, SERINC1, SERINC2, SESN1, SETD1B, SETD9, SETDB2, SF3B4, SFI1, SFRP2, SFXN4, SGMS2, SGO2, SH3BGRL2, SH3GLB1, SH3TC1, SHANK2, SHC4, SHF, SIN3A, SIRAL2, SIRT5, SIRT6, SLC12A6, SLC12A7, SLC12A8, SLC16A5, SLC22A12, SLC25A42, SLC25A44, SLC25A46, SLC26A11, SLC27A3, SLC29A3, SLC35A1, SLC35A3, SLC37A3, SLC39A10, SLC39A11, SLC39A4, SLC39A9, SLC44A3, SLC45A3, SLC61A1, SLC66A2, SLC6A9, SLC71A1, SLC7A11, SLF2, SMAD1, SMAP2, SMARCA5, SMARCE1, SMIM11, SMNDC1, SMOX, SNAP23, SNAP29, SNED1, SNX15, SNX20, SNX25, SNX27, SNX29, SP8, SPAG5, SPATA2, SPATA7, SPC25, SPCS3, SPEN, SPINT2, SPIRE2, SPMIP4, SPNS2, SPOPL, SPRED1, SPRED2, SPRING1, SPRY1, SPRY4, SPTAN1, SPTBN5, SQSTM1, SRCAP, SREK1, SRP19, SRP9, SRPK2, SRSF11, SRSF4, SRSF6, STAM, STARD4, STAT1, STAU2, STEAP2, STIL, STIM2, STK10, STK17A, STK24, STK38L, STMN1, STRBP, STX1A, STXBP3, STYK1, STYX, SUCO, SUFU, SURF6, SUSD6, SV2B, SYDE2, SYNC, SYNPR, SYPL1, SYT13, SYTL2, TADA1, TADA2A, TAF1D, TAF3, TAF6, TAF9, TAGLN2, TAMM41, TANC1, TANK, TAPBP, TARS2, TASOR2, TAX1BP1, TBC1D12, TBC1D13, TBC1D14, TBC1D15, TBC1D17, TBC1D19, TBC1D20, TBC1D23, TBC1D31, TBCA, TCF3, TCHP, TCP11L2, TCTN3, TECPR1, TECPR2, TECR, TERF2, TEX9, THADA, THAP12, THAP2, THAP5, THAP6, TIA1, TIAL1, TIMM8B, TINF2, TJP1, TLR3, TLR6, TMC4, TMED5, TMEM106B, TMEM123, TMEM128, TMEM131, TMEM134, TMEM141, TMEM151B, TMEM158, TMEM161B, TMEM167B, TMEM183A, TMEM198, TMEM216, TMEM243, TMEM263, TMEM267, TMEM33, TMEM63B, TMEM87A, TMOD3, TMTC3, TMX3, TNFRSF10A, TNNI3K, TNNT1, TNPO1, TNPO2, TOM1L1, TOP1, TOP1MT, TOP2B, TOP3A, TOP3B, TOR1AIP2, TOR2A, TP53, TP53I11, TPD52, TPI1, TPO, TPPP, TPRG1L, TRAPPC13, TRIB1, TRIM25, TRIM27, TRIM3, TRIO, TRIQK, TRMT10A, TRMT13, TRMT1L, TRPT1, TRPV3, TSC22D1, TSC22D2, TSEN54, TSLIG3B, TSLIG3C, TSNARE1, TSPAN13, TSPAN4, TSPAN5, TSTD2, TTC21A, TTC22, TTC33, TTC39B, TTLL1, TTLL3, TUBE1, TUT1, TWF1, TXNDC16, TYSND1, UACA, UAP1L1, UBALD1, UBAP2, UBE2I, UBE2J1, UBE2K, UBE3A, UBL3, UBN2, UBP1, UBTD2, UBTF, UBXN10, UCK2, UFL1, UFM1, UNC93B1, UQCRC1, USF2, USO1, USP25, USP3, USP31, USP36, USP47, USP53, UTP20, UTP6, UVSSA, VAPB, VARS2, VASP, VAX2, VCPIP1, VDAC3, VIPR1, VPS16, VPS26B, VPS28, VPS37B, VPS37C, VPS37D, VPS41, VPS45, VPS50, VPS54, VPS72, VPS9D1, VRK1, VRK2, VSNL1, VTI1A, VWA5A, WAPL, WARS1, WASF1, WASHC4, WBP11, WDCP, WDFY3, WDR1, WDR26, WDR47, WDR7, WDR89, WDR91, WFDC1, WFS1, WNK1, WNT2B, WRAP73, WWOX, XPO1, XPO4, XXYLT1, YAP1, YES1, YIF1A, YIPF1, YIPF5, YTHDC1, YTHDF1, YTHDF3, YWHAG, YWHAZ, ZBED4, ZBED8L, ZBTB10, ZBTB25, ZBTB32, ZBTB41, ZBTB7A, ZBTB7B, ZBTB9, ZC3H12A, ZC3H13, ZC3H6, ZCCHC2, ZDHHC11, ZDHHC14, ZDHHC17, ZDHHC23, ZDHHC5, ZFC3H1, ZFP1, ZFP91, ZFYVE9, ZHX2, ZMYND11, ZNF10, ZNF138, ZNF195, ZNF200, ZNF251, ZNF281, ZNF282, ZNF3, ZNF341, ZNF354B, ZNF362, ZNF384, ZNF396, ZNF397, ZNF416, ZNF425, ZNF440, ZNF446, ZNF460, ZNF48, ZNF514, ZNF519, ZNF540, ZNF546, ZNF557, ZNF579, ZNF621, ZNF629, ZNF644, ZNF678, ZNF700, ZNF706, ZNF710, ZNF721, ZNF821, ZNF860, ZNHIT6, ZSCAN16, ZSWIM5, ZXDC

Column: mmc4.xlsx-Hypo_in_AFR-gene
Caption: Table A4
Genes (1597): ABCA2, ABCB9, ABCE1, ABHD13, ABI1, ABLIM1, ABLIM2, ABR, ACADL, ACAP3, ACBD6, ACBD7, ACER3, ACOT11, ACP2, ACSF3, ACTR10, ACVR1C, ACVR2A, ADAM10, ADAP1, ADAP2, ADARB2, ADAT2, ADGRA1, ADGRD1, ADGRL1, ADGRL3, ADGRV1, ADH4, ADRB3, AEBP2, AFAP1, AFF1, AFG2A, AFG3L2, AGAP1, AGO3, AGPAT3, AGRN, AHI1, AIF1L, ALB, ALDH16A1, ALG6, ALKBH4, ALOX12, ALOX12B, ALPK1, AMBRA1, AMDHD2, AMH, ANAPC2, ANGPT1, ANK3, ANKH, ANKRD11, ANKRD12, ANKRD28, ANTXR2, ANXA1, AP1AR, AP1G1, AP2A2, AP5Z1, AQP6, AQR, ARAP2, ARB2A, ARFGEF1, ARGLU1, ARHGAP18, ARHGAP23, ARHGAP29, ARHGAP32, ARHGEF10, ARHGEF10L, ARHGEF12, ARHGEF16, ARHGEF28, ARHGEF4, ARHGEF7, ARID1B, ARID2, ARID5A, ARIH1, ARL13B, ARL15, ARL5B, ARL9, ARMC5, ARPC1B, ARRDC3, ARSG, ART3, ASAP1, ASB7, ASIC4, ATAD1, ATAD2, ATAD3A, ATF7, ATF7IP, ATG2B, ATG4B, ATG7, ATM, ATOH1, ATP11A, ATP13A1, ATP2A3, ATP2C1, ATP6V1A, ATP6V1F, ATP8B4, AUTS2, AXIN1, B3GNT2, B3GNT3, BAG6, BANK1, BANP, BAZ2B, BBS10, BCAR1, BCAR3, BCAS3, BCAT2, BCL2, BCR, BEGAIN, BEND3, BEND7, BGLAP, BICD2, BICRA, BIN1, BIRC3, BIRC7, BLCAP, BLOC1S3, BLZF1, BMI1, BMP1, BMP2K, BMPR1A, BPIFA3, BRCA1, BRD3, BRD4, BRD9, BRF1, BRSK2, BSCL2, BTBD18, BTBD2, BTG3, BTN2A1, BTRC, BZW2, C12orf71, C16orf90, C1QC, C1orf216, C20orf204, C2orf81, C3, C4BPA, C4orf33, C4orf36, C6orf136, C9orf40, CACNA1C, CACNA1G, CACNA2D1, CACNG8, CACTIN, CAGE1, CALCR, CAMK2D, CAMKMT, CAMSAP2, CAMSAP3, CAND2, CAPN15, CAPN2, CAPN8, CARD14, CARF, CARS2, CASKIN1, CASKIN2, CASP6, CAST, CASZ1, CAT, CBFA2T2, CBFA2T3, CBR4, CCDC12, CCDC127, CCDC149, CCDC172, CCDC39, CCDC50, CCDC57, CCDC88B, CCDC88C, CCDC91, CCNG1, CCNL1, CCNY, CCSER2, CD19, CD2AP, CD300LG, CD3G, CDC42BPA, CDC42BPB, CDC7, CDCA7, CDHR2, CDHR5, CDK17, CDK2AP1, CDK6, CDKAL1, CDPF1, CDYL, CELSR1, CELSR3, CENPF, CENPP, CEP104, CEP135, CEP152, CEP170B, CEP250, CEP44, CEP57L1, CEP76, CERK, CERS5, CFAP45, CFAP97, CFHR5, CFLAR, CHCHD6, CHD8, CHEK1, CHERP, CHIC2, CHID1, CHLSN, CHMP1A, CHMP6, CHPF, CHST12, CHST15, CHST2, CIAO3, CIT, CKMT1B, CLASP2, CLCN7, CLEC16A, CLEC1A, CLEC2L, CLIP2, CLN6, CLTA, CLYBL, CMAS, CMIP, CNGA1, CNIH1, CNNM1, CNNM4, CNOT1, CNOT2, CNOT6, CNST, CNTN4, COG5, COG6, COL10A1, COL4A2, COL7A1, COLEC11, COMMD3, COPS2, COPS9, CPEB2, CPEB3, CPNE1, CPSF6, CRAMP1, CRB2, CREBBP, CRYGS, CSMD3, CSNK1G2, CSNK1G3, CST8, CSTF3, CTBP1, CTDP1, CTRL, CTSZ, CTTN, CUL3, CUL7, CUX1, CX3CR1, CXXC4, CXXC5, CYB5R2, CYB5R4, CYFIP1, CYGB, CYP11A1, D2HGDH, DAAM1, DAB2IP, DACH1, DAG1, DAXX, DAZL, DBP, DBT, DCAF6, DCBLD2, DCTN1, DDX10, DDX4, DDX42, DENND1A, DENND1B, DENND2A, DENND3, DENND4C, DET1, DGKD, DGKH, DGKQ, DHCR7, DHX58, DIAPH3, DICER1, DIDO1, DIO2, DIP2C, DIPK2A, DLG1, DLK1, DLL4, DNAAF5, DNAH12, DNAH17, DNAH7, DNAJB6, DNAJB9, DNAJC1, DNAJC13, DNAJC22, DNAJC24, DNAJC5, DND1, DNM3, DOCK5, DOCK7, DOK7, DORIP1, DPP6, DPP7, DPP9, DPYSL5, DRAM2, DSCAM, DSG3, DST, DTHD1, DTWD2, DTX4, DTYMK, DUS1L, DUS2, DUSP14, DUSP19, DVL1, DYNC1LI1, DYRK1A, DYSF, E4F1, ECHDC1, ECHS1, EEA1, EEIG1, EFCAB7, EFNA5, EFR3A, EGFLAM, EHBP1, EHMT1, EHMT2, EIF2AK2, EIF3B, EIF3G, EIF4A3, EIF4E, EIF4E3, EIF4G3, EIF5A2, EIPR1, ELAVL1, ELF2, ELL, ELMOD2, ELOVL6, ELP4, EMC2, EMC7, EML6, EMSY, ENPP4, EPAS1, EPC2, EPPK1, EPS15L1, EPS8, ERBIN, EREG, ERGIC2, ERICH1, ERO1A, ESCO1, ESCO2, ESPNL, ETNK1, EVPL, EXOC3, EXOC4, EXOC5, EXOC6, EXOSC8, EXTL3, F2, FAAP20, FADS2, FAF1, FAM135A, FAM169A, FAM171A1, FAM174A, FAM20C, FAM53A, FAM53B, FAN1, FANCA, FANCD2, FANCM, FASN, FAT1, FBLN2, FBRSL1, FBXL18, FBXL5, FBXL6, FBXO31, FBXO4, FBXO6, FBXW8, FCGR2A, FCHSD1, FDX1, FER, FERMT2, FGF2, FGFRL1, FHDC1, FHIP2A, FIG4, FKBP7, FLII, FLT4, FMN1, FNDC5, FOXF1, FOXJ3, FOXK1, FOXK2, FOXN1, FOXN3, FOXP1, FRA10AC1, FRMD1, FRMPD1, FRS2, FRYL, FSTL3, FUT8, FXR1, FYCO1, FYN, FZR1, G3BP2, GAK, GALK2, GALNS, GALNT13, GALNTL6, GATAD2A, GBE1, GCHFR, GCLM, GCM2, GFM1, GGA1, GGT7, GIGYF1, GIGYF2, GJD3, GKAP1, GLCCI1, GLCE, GLG1, GLI2, GLT8D1, GMEB2, GNPNAT1, GOLGA3, GOLGA4, GP9, GPBP1, GPHN, GPR12, GPR137C, GPR39, GRAMD1B, GRAMD4, GREB1, GRHPR, GRIN2B, GRINA, GRK5, GRK6, GRPEL1, GSDMD, GSTCD, GTF2A1, GTPBP4, GYS2, H1-6, H3-4, H4C7, H6PD, HAGH, HAPLN1, HBS1L, HCFC2, HCRT, HDAC4, HDAC5, HDLBP, HELZ, HELZ2, HERC2, HERC5, HERPUD2, HEXIM2, HIC2, HINFP, HINT3, HIPK1, HIVEP1, HIVEP2, HK1, HLA-DPB1, HNRNPF, HNRNPLL, HOOK1, HRAS, HS2ST1, HSD3B7, HSPA4L, HSPG2, HTT, HYAL2, IBA57, IDO2, IFT140, IFT57, IGF1R, IGFALS, IGFBP5, IGFN1, IKBKB, IL17B, IL27RA, IL37, IMPG2, ING3, ING5, INO80E, INPP4B, INPP5A, INPP5K, INSL6, INSYN2A, INTS1, INTS12, INTS15, INTU, IQCB1, IQCE, IQSEC3, ITFG1, ITGA5, ITGB1, ITGB4, ITPR3, JARID2, JKAMP, JMJD1C, JPH3, KANK2, KANSL1, KAT2A, KAT6A, KATNIP, KBTBD11, KBTBD3, KBTBD8, KCNC3, KCNH5, KCNJ14, KCNJ3, KCNK12, KCNQ5, KCNV2, KCTD3, KDM1A, KDM6B, KDM8, KIAA0319, KIAA0825, KIF14, KIF16B, KIF1A, KIF21A, KIF7, KIFAP3, KLC1, KLHL2, KLHL24, KLHL28, KLHL29, KLHL7, KLRB1, KLRG2, KMT2E, KRAS, KRCC1, KRT31, KRT71, KRTAP11-1, KRTAP21-3, KRTAP3-2, KSR2, KTN1, KYAT1, LAMP1, LARP4B, LARP7, LBR, LCLAT1, LCORL, LEMD3, LETM1, LHCGR, LIFR, LIG1, LIMD2, LIN52, LIN54, LMAN1, LMBR1, LMTK2, LNPEP, LNPK, LONP1, LPAR6, LPCAT2, LRBA, LRFN5, LRIT2, LRP2BP, LRP5, LRP8, LRPPRC, LRRC37B, LRRC39, LRRC56, LRRC70, LRRFIP1, LRRFIP2, LRRN1, LRRN3, LRSAM1, LRWD1, LSAMP, LTBP2, LTC4S, LTN1, LYPLAL1, LYRM4, LYSMD3, LYST, MAB21L2, MACF1, MACIR, MACROD1, MAD1L1, MAML3, MAN1A2, MAN1B1, MAN2C1, MAP1LC3A, MAP1S, MAP2, MAP2K2, MAP2K4, MAP2K7, MAP3K11, MAP3K14, MAP3K3, MAP3K4, MAP3K9, MAP4K3, MAP4K5, MAP6D1, MAP9, MAPDA, MAPK8IP3, MARCHF1, MARCHF2, MARCHF6, MARCHF7, MARK2, MARVELD3, MB21D2, MBD5, MBD6, MBLAC2, MBNL1, MBOAT7, MCF2L, MCM4, MCOLN1, MCPH1, MCTP1, MDGA1, ME1, MECOM, MED13, MED13L, MED16, MED23, MED24, METAP1, METAP1D, METTL14, METTL15, MEX3A, MEX3D, MFN1, MFSD1, MGLL, MIA2, MIB1, MIB2, MIER1, MIER2, MIGA1, MIMS1, MINK1, MINPP1, MIS18BP1, MKKS, MKNK2, MLLT10, MLST8, MLX, MMEL1, MMP21, MNAT1, MNT, MOB3A, MOB3C, MPND, MPP7, MPRIP, MRAP, MRPS9, MRS2, MS4A15, MSH5, MSI2, MSRA, MSRB3, MTA1, MTCL2, MTHFD2L, MTMR14, MTMR7, MTRR, MTSS2, MTX2, MUC16, MUC4, MUCL3, MXD3, MYB, MYBL1, MYBPC1, MYC, MYCBP2, MYEF2, MYL9, MYO1B, MYO1C, MYO3A, MYO9B, MYOCD, NAA15, NAA16, NAA60, NAALADL2, NABP2, NACC2, NADK, NAXD, NBN, NCKAP1, NCLN, NCOA2, NCOR2, NDNF, NDUFS4, NDUFS6, NDUFV2, NECTIN3, NEDD1, NEK7, NEO1, NEU4, NEURL4, NF1, NFAT5, NFIA, NFIC, NFKB1, NFKBIL1, NFKBIZ, NGEF, NGLY1, NHERF2, NHLRC2, NHSL1, NINJ1, NIPA1, NLRX1, NMRAL1, NOC4L, NOM1, NOS3, NOTCH1, NPAS1, NPEPL1, NPFF, NPFFR2, NPHP3, NPHP4, NPPA, NPR2, NPRL2, NPS, NPY5R, NRDC, NRF1, NSD2, NSRP1, NT5C3A, NT5DC1, NTRK1, NUBP2, NUDT6, NUGGC, NUMA1, NUP50, NUP54, NUP62, NUP85, NVL, NXN, NXNL2, OBI1, OBSCN, OGFOD2, OGFR, OLA1, OLR1, OMG, OR2L13, ORC2, OSBPL2, OSBPL8, OSGEP, OSGIN2, OTUD4, OTUD6B, OTULINL, P2RY12, P4HA1, P4HB, PACS1, PACS2, PACSIN3, PALS1, PAM, PANX1, PAPOLA, PARD3, PARD3B, PARG, PARN, PARPBP, PASK, PATJ, PBX3, PCDH15, PCDHA7, PCDHGA2, PCGF5, PCK1, PCK2, PCLO, PCMTD1, PCMTD2, PCNT, PCNX1, PCNX3, PCNX4, PCOLCE, PDE3B, PDE5A, PDE6B, PDE6C, PDE7A, PDGFA, PDIA2, PDIA5, PDK4, PDLIM5, PDP1, PDS5A, PDXK, PEAK1, PEX3, PFKFB3, PFKL, PFKP, PGAP2, PGAP6, PGBD2, PGM2L1, PHF14, PHF21A, PHRF1, PHTF1, PICALM, PICK1, PIDD1, PIEZO1, PIGF, PIGG, PIGN, PIH1D1, PIK3C2B, PIK3C3, PIK3CA, PIN1, PIP5K1C, PITPNA, PITPNM1, PITPNM2, PKD1, PKN2, PKP3, PLA2G4D, PLAC9, PLCB2, PLEC, PLEKHA5, PLEKHG2, PLEKHG3, PLEKHH3, PLIN4, PLK4, PLPP1, PLPP4, PLXNB2, PMCH, PMS1, PNISR, PNKP, PNPLA2, PNPLA6, PNPLA8, POC5, POGLUT1, POLD1, POLR2A, POLR2B, POLR3A, POLR3E, POLRMT, PON1, POR, POT1, PPA1, PPAN-P2RY11, PPBP, PPIP5K2, PPM1A, PPM1K, PPP1R12A, PPP1R13B, PPP1R1C, PPP1R3G, PPP2R2A, PPP2R2D, PPP2R5D, PPP3CA, PPP4R4, PPP6R2, PRDM16, PRDX5, PRELID2, PRKCA, PRKCSH, PRKCZ, PRM2, PRPF39, PRPS1L1, PRR12, PRR4, PRRC2A, PRSS53, PSD4, PSKH1, PSMA8, PSMC6, PSMD14, PTBP2, PTDSS2, PTGDR2, PTGFRN, PTGIR, PTGR2, PTGS2, PTK6, PTPN21, PTPN22, PTPN5, PTPRG, PTPRN2, PUM2, PUS1, PUS10, PUS7L, PUSL1, PWWP2B, QTGAL, QTMAN, RAB11B, RAB11FIP3, RAB27A, RAB28, RAB33B, RAB3A, RAB40B, RAB40C, RABGAP1L, RAD23B, RAD51AP1, RAD51B, RAD54B, RAI1, RALGAPA1, RAP1GAP2, RASA2, RASA3, RASAL2, RASGRP1, RASIP1, RBAK, RBFA, RBFOX1, RBM33, RBM45, RBPJ, RBPMS, RBSN, RCHY1, RCOR3, REEP3, REEP4, REL, RELCH, REPS1, RER1, RERE, RESP18, REXO1, RFX7, RGL2, RGS12, RGS6, RHBDF1, RHOQ, RIBC2, RIC1, RICTOR, RING1, RIPK2, RIPPLY2, RLN3, RMDN2, RNASEL, RNF135, RNF138, RNF207, RNF44, RNGTT, RNPEPL1, RO60, RPA3, RPAP3, RPE, RPL10L, RPS6KL1, RPTOR, RREB1, RRP1B, RSBN1, RSBN1L, RSPH3, RSPH6A, RTCA, RTKN2, RUFY1, RUNX2, RUNX3, RUSF1, RYR3, S100A11, S100A14, SACK1E, SAFB2, SALL1, SAMD4B, SARAF, SATB1, SAV1, SBF1, SBNO2, SCAF1, SCAF11, SCAF8, SCAMP1, SCAMP5, SCAPER, SCHIP1, SCRG1, SCRIB, SCRN1, SDF4, SDK2, SEC24B, SEC24D, SECTM1, SEH1L, SEMA3C, SEMA3D, SEMA4B, SEMA4C, SEMA4G, SENP6, SEPTIN7, SEPTIN8, SERINC1, SERINC2, SERINC4, SERINC5, SERPINB6, SETD9, SFSWAP, SGCB, SGMS1, SGSH, SGTA, SH2B3, SH2D4A, SH3PXD2A, SH3TC1, SHANK2, SHF, SHOC2, SHPK, SHQ1, SIKE1, SIPA1L1, SIPA1L3, SIRT1, SIRT6, SIRT7, SKI, SKIC2, SKIDA1, SLAIN2, SLC10A7, SLC12A2, SLC12A4, SLC12A7, SLC16A1, SLC16A3, SLC19A2, SLC22A23, SLC23A1, SLC25A32, SLC25A37, SLC25A46, SLC27A1, SLC30A7, SLC30A9, SLC35F1, SLC35G1, SLC36A1, SLC38A10, SLC38A6, SLC39A10, SLC39A3, SLC39A7, SLC43A2, SLC44A4, SLC45A4, SLC4A7, SLC51B, SLC71A1, SLC7A11, SLC9A3, SLCO1C1, SLCO4C1, SLF2, SLFN12L, SMAD3, SMAP1, SMARCA5, SMARCE1, SMIM43, SMIM8, SMPD4, SMTNL1, SMTNL2, SMURF2, SNAPC1, SNCAIP, SND1, SNIP1, SNRNP35, SNX14, SNX2, SNX21, SNX27, SNX7, SNX8, SORCS2, SORD, SOS1, SOX1, SP2, SPATA24, SPATA7, SPATC1L, SPCS3, SPEG, SPG11, SPG7, SPINK13, SPMAP2, SPP1, SPPL2B, SPRED1, SPSB4, SPTBN2, SRBD1, SRC, SREBF1, SRRM2, SSTR5, SSU72, SSX2IP, ST6GALNAC3, ST6GALNAC6, ST7L, STAG1, STAP2, STARD3, STIMATE, STK17B, STK25, STRN3, STT3B, STXBP2, SUCO, SUMO4, SUN1, SUV39H2, SUZ12, SYNJ1, SYNPO, SYNPO2L, SYT7, TAB2, TAF4, TANK, TAOK1, TAOK2, TAP2, TARS1, TAS1R3, TAS2R10, TAS2R14, TAS2R16, TAS2R20, TASOR, TBC1D15, TBC1D16, TBC1D19, TBC1D22A, TBC1D23, TBC1D32, TBC1D5, TBC1D8, TBC1D9B, TBCD, TBCK, TBL3, TBX10, TBX20, TBX4, TCEANC2, TCF12, TCF3, TCIRG1, TECPR1, TELO2, TENT5C, TEPSIN, TERB1, TEX14, TFDP1, TGFB1, TGIF2, THAP2, THAP4, THNSL1, THOC5, TIFA, TIFAB, TLE1, TLE2, TLN2, TM9SF3, TMCC1, TMEM117, TMEM131, TMEM131L, TMEM135, TMEM182, TMEM219, TMEM259, TMEM62, TMEM86B, TNFRSF10D, TNFRSF18, TNK2, TNNI2, TNNI3, TNPO1, TNRC18, TNS3, TNS4, TNXB, TOB2, TOLLIP, TOMM34, TOP6BL, TOPBP1, TPCN2, TPD52L2, TPR, TRABD, TRAK2, TRAPPC12, TRAPPC9, TRIB3, TRIM2, TRIM26, TRIM46, TRIO, TRIP10, TRIP12, TRMT9B, TRPM2, TRPM7, TRPV1, TRPV3, TRRAP, TSBP1, TSC2, TSC22D2, TSLIG3B, TSNARE1, TTBK2, TTC14, TTC8, TTLL7, TTN, TTYH2, TTYH3, TUBB6, TUBGCP2, TULP4, TWF1, TWSG1, U2SURP, UACA, UBALD1, UBAP2L, UBE2B, UBE2E3, UBE2F, UBE2G2, UBE2I, UBE2J1, UBE2J2, UBE3A, UBE3C, UBL3, UBLCP1, UBTD2, UBTF, UFSP2, UGT8, UNC13D, UNC5C, UNK, UNKL, UPK3B, USH2A, USP15, USP24, USP25, USP33, USP35, USP38, USP40, USP49, USP6NL, USP8, USPL1, UTP23, UTRN, UXS1, VARS1, VASH2, VASP, VEZT, VPS13B, VPS26A, VPS28, VPS41, VPS45, VPS52, VPS53, VPS54, VPS8, VRK1, VWF, WAC, WASHC4, WDFY3, WDHD1, WDPCP, WDR1, WDR20, WDR26, WDR36, WDR46, WDR83, WDR90, WFDC11, WFS1, WIPF2, WNK1, WRAP73, WRN, WSCD1, WTAP, WTIP, WWP1, XKR5, XPC, XPR1, YAE1, YEATS4, YJU2B, YTHDC2, ZBTB16, ZBTB17, ZBTB20, ZBTB22, ZBTB41, ZBTB7B, ZBTB8B, ZC3H13, ZC3H15, ZC3H3, ZCCHC14, ZCCHC7, ZDHHC17, ZFAND3, ZFP41, ZFP64, ZFP91, ZFR2, ZFYVE16, ZFYVE21, ZFYVE9, ZG16B, ZGRF1, ZMYM2, ZMYM4, ZMYND8, ZNF117, ZNF148, ZNF180, ZNF219, ZNF253, ZNF276, ZNF282, ZNF296, ZNF324B, ZNF326, ZNF366, ZNF398, ZNF425, ZNF430, ZNF438, ZNF451, ZNF490, ZNF500, ZNF512B, ZNF517, ZNF518A, ZNF526, ZNF572, ZNF598, ZNF618, ZNF628, ZNF639, ZNF644, ZNF648, ZNF654, ZNF696, ZNF706, ZNF740, ZNF783, ZNF787, ZNF827, ZNF836, ZP3, ZRANB1, ZSCAN23, ZSCAN26
